Source: Rummagene, which extracts columns of genes from supplementary tables. Genes are given as human symbols even where the study used another organism, and not in the table's order.

Genes (277): EGF, SCTR, CD244, PGC, FGFR3, SCGB3A1, COLEC12, KLRD1, PTN, CBLC, CALCRL, LEPR, DES, S100A2, RAC3, CRABP2, APOH, PDK1, HBEGF, HLA-DPB1, FGF14, IL18R1, FGF2, HGF, IL3RA, FCER1G, ROBO2, SLPI, IL6R, FABP4, MARCO, RBP4, FABP5, HLA-DQB1, TGFBR3, CXCL2, SHC3, CCRL2, CXCL5, ADA2, AGT, ACVRL1, CD74, GDF10, CYSLTR2, PIK3R5, LTBP4, TLR8, RBP7, SAA2, PAK1, ARRB1, CSRP1, TNFSF13, SPP1, NR4A2, TNFRSF19, CD4, CXCL3, IKBKE, HLA-DOA, ENG, DUOX2, TLR7, CD1C, IRF7, PIK3CG, CARD11, NRG1, TFR2, WFDC2, NR4A3, SEMA6A, PRKCQ, BMP5, BIRC5, CXCL16, HCK, FCGR3A, CYBB, BMPR2, FGR, SEMA4B, CTF1, ADM2, S100A8, TYROBP, ICAM1, IL1B, PLXNA2, TLR3, HLA-DRB1, HLA-DQA1, LYZ, JUN, THRA, NR3C2, TFRC, NR5A2, SOCS3, GHR, CXCL13, OLR1, HNF4G, SEMA3B, IL33, BMP6, ADRB1, S100P, SFTPA1, SSTR1, EDN1, SLC11A1, CD22, LGR4, TIE1, FGFR2, GNLY, IGF2, LRP1, EDNRA, CR2, CCR1, AGER, TUBB3, AR, CTSS, PDGFB, A2M, FOS, TNFRSF17, DMBT1, CD19, IL12RB1, PTHLH, TNFRSF21, PI15, TEK, LIFR, SORT1, MSR1, CD79A, JUND, OGN, BMP3, MAPT, CRLF1, IL16, HLA-DRA, PDGFRL, PTGS2, ICOS, GREM1, MX2, FLT4, PLA2G2A, TNFRSF25, VIM, ANGPTL1, CX3CR1, IL33R, CAT, TNFRSF18, ADRB2, PRKCB, VEGFC, EDNRB, CSF2RB, S1PR1, PGF, MC1R, CMKLR1, MMP9, SLC40A1, SLIT2, CCL19, ANGPTL4, PDGFA, THRB, FPR2, BTK, TNFAIP3, CSF3R, PGR, IL34, CCL20, DUOX1, HCST, SEMA3D, VIPR1, IL7R, SDC2, CX3CL1, CCL18, SERPIND1, APLNR, CCN1, PTH1R, HLA-DPA1, CCN2, IL36R, ELN, TGFBR2, AQP9, MUC4, PTGER4, CD1E, RORA, PPARG, PAEP, ICAM2, LTBP2, CD81, CXCL12, SEMA3G, AKT3, SEMA6D, SFTPA2, LILRB3, PIK3R1, CCL21, TGFB2, SFTPD, MAP3K8, CXCL14, CCL2, CRIM1, IFNGR1, CD86, IL11RA, HLA-E, FGF7, C5AR1, KL, MMP12, NR2F1, SEMA5A, BMP2, HLA-DRB5, ITGAL, PRF1, EDN2, FGFR4, PLXNB3, PTPRC, BPHL, GMFG, IL17RD, C3AR1, IL2RA, NPR1, AHNAK, FPR1, SEMA3E, IL6, APLN, NR4A1, TNFRSF13C, ZC3HAV1L, PTGDS, NFATC1, NFKBIA, MDK, BMPR1B, ANGPT1, OASL, PTAFR, TNFRSF9, IL20RA, MASP1, PLAU, TNFSF12, TLR4, NPR3, CYSLTR1, KDR, LCN2
Column: 12967_2020_2233_MOESM3_ESM.xlsx-candidate_genes-geneSymbol
Caption: By comparing primary tumor and solid tissue normal samples in TCGA, a total of **3**  Additional file 3: Table S2. Candidate immune-related genes matched with differentially expressed genes in the TCGA dataset

Paper: PMC7001261
